Paper: PMC9132929
Source: Rummagene, which extracts columns of genes from supplementary tables. Genes are given as human symbols even where the study used another organism, and not in the table's order.

Column: 41419_2022_4941_MOESM1_ESM.docx-1-Table_S2_Differentially_Expressed_Genes_trametinib-_vs_DMSO-treated_cells
Caption: by U0126. We examined gene alterations using 16 cancer-related signaling pathway reporters (Supplementary Table **S1**)  Supplementary material
Genes (141): DICER1, JUN, PITX1, NRG1, JAK1, ADIPOR1, S1PR1, IGF1R, MCL1, ITGB1, CDKN1A, PTGS2, RNF6, TWIST1, PRKAA1, VEGFC, IL11, SRF, ESR2, S1PR2, CDK2, IL6ST, NF1, EGFR, SNAI2, CD274, RB1, PGRMC1, CCL2, NFKB1, MEST, STK11, IFNL1, CDKN2A, STAT3, NR4A3, BIRC5, JAK2, RAC1, PLOD2, TNF, ID1, MAPK1, MDM2, SOCS3, IL6R, PTGER1, JAK3, CREB1, SPTBN1, TLR9, SRC, VTCN1, IL10RB, PARD3, ERBB2, IL6, RORA, FGFR2, CDH1, S100A8, RPN2, GPI, XBP1, PTPN11, PIM1, SAA1, LEPR, COL5A2, BCL2, GADD45G, MAPK3, KIF20A, TYK2, YES1, ITGA1, AQP9, BCL2L1, CLCF1, BMX, PIK3R1, DCBLD2, SOX2, FOS, HIF1A, VEGFA, GFAP, NRAS, ZC3H12A, KLRK1, JAG1, CKS1B, SOCS5, SMARCA2, LIF, PML, MMP3, FGF2, PPARA, INPP5D, NOTCH1, POU5F1, SOD2, NFE2L2, GPX8, FER, EHF, MAPK8, TGFB1, TNFRSF1A, CTF1, ACVR1B, OSMR, PRDM1, BRCA1, AKT1, YAP1, LIFR, CUL4A, BIRC6, IL17RB, IRAK4, PRKAB1, MUC1, PTPN6, CDKN1B, CCND1, MYC, RPL34, STAT5A, SOCS1, DUSP22, GABBR1, PIK3CA, SLC11A2, PDIA3, RPS6KB1, WNT5A, ADK, CASP3, ERN1

Column: 41419_2022_4941_MOESM1_ESM.docx-2-Table_S3_Differentially_Expressed_Genes_between_combined-_vs_DMSO-treated_cells_1
Caption: by U0126. We examined gene alterations using 16 cancer-related signaling pathway reporters (Supplementary Table **S1**)  Supplementary material
Genes (93): CENPM, KIF20A, CENPA, DLGAP5, IFIT2, DUT, PNRC1, SACK1D, IQGAP3, IFNAR1, DEPDC1B, FBXO5, IL15RA, TAP1, CDK1, STMN1, AURKB, PSEN1, RAB27B, USP1, CCNA2, BST2, CCND1, DNMT1, IL15, NCAPD2, LMNB1, PLK1, CDKN3, B2M, MUC1, NFKB2, FOSL2, CDCA3, POLE2, TNFAIP2, CXCL11, S100A11, IL1R1, CYP1B1, CCL2, MCM6, TAPBP, ISG15, NUF2, CDKN1A, STAT1, ATF3, HMGB2, TOP2A, IRF1, RNASEH2A, CSF1, SERPINE1, IFIT3, UBE2C, IFNGR1, STAT3, KDM6B, DEK, HMGB3, CLU, NEURL1B, MAP1LC3B, SMC4, RAD51AP1, NASP, AURKA, CSTB, KLF6, KIF2C, NUCKS1, CCNB1, GM2A, EPS8, RCAN1, BUB1B, RHOB, PLAU, MCM3, MKI67, DDR1, TNFRSF9, OPTN, CDC20, CCNB2, SQSTM1, WEE1, CXCL10, CCNE1, KIF11, TMPO, FAM111B

Column: 41419_2022_4941_MOESM1_ESM.docx-4-Name
Caption: by U0126. We examined gene alterations using 16 cancer-related signaling pathway reporters (Supplementary Table **S1**)  Supplementary material
Genes (12): CCNB1, IFIT3, CCND1, CDC45, CCL2, CCND2, TNFRSF9, SOCS3, CCNA2, MYC, ACTB, IL1R1
